Paper: PMC10313360
Gene lists read by software from the paper's tables and supplementary files (Rummagene). Names were converted to human gene symbols, whatever the organism studied; row order is not kept.

Column: jci-133-168950-s085.pdf-7-Upstream_Regulator
Caption: Supplemental data
Genes (7): IFNG, IL10, IL18, IL1B, IL4, RNASE1, RNASE2

Column: jci-133-168950-s085.pdf-10-Transcript
Caption: Supplemental data
Genes (10): CD74, CXCR3, HLA-B, HLA-DMB, IFI30, ITGAX, ITGB2, LILRB4, PDCD1LG2, TLR8

Column: jci-133-168950-s085.pdf-12-Assay
Caption: Supplemental data
Genes (49): ADA, AREG, ARNT, ARTN, AXIN1, BACH1, BIRC2, BTN3A2, CASP8, CCL19, CCL20, CCL23, CCL25, CCL28, CCL3, CCL4, CD244, CD28, CD40, CD5, CD6, CD83, CD8A, CDCP1, CDSN, CKAP4, CLEC4A, CLEC4C, CLEC4D, CLEC4G, CLEC6A, CLEC7A, CNTNAP2, CSF1, CST5, CX3CL1, CXADR, CXCL1, CXCL10, CXCL11, CXCL12, CXCL5, CXCL6, CXCL9, DAPP1, DCBLD2, DCTN1, DFFA, RIGI

Column: jci-133-168950-s085.pdf-12-Assay_1
Caption: Supplemental data
Genes (46): DGKZ, DNER, DPP10, EDAR, EGLN1, EIF4G1, EIF5A, FAM3B, FCRL3, FCRL6, FGF19, FGF2, FGF21, FGF23, FGF5, FLT3LG, FXYD5, GALNT3, GDNF, GLB1, HCLS1, HEXIM1, HGF, HNMT, HSD11B1, ICA1, IFNLR1, IL10, IL10RA, IL10RB, IL12B, IL12RB1, IL13, IL15RA, IL17A, IL17C, IL18, IL18R1, IL2, IL20, IL20RA, IL22RA1, IL24, IL2RB, PA2G4, S100A12

Column: jci-133-168950-s085.pdf-12-Assay_2
Caption: Supplemental data
Genes (46): CCL2, CCL7, CD274, CXCL8, IL33, IL4, IL6, IL7, IRAK1, IRAK4, IRF9, ITGA11, ITGA6, ITGB6, ITM2A, JUN, KLRD1, KPNA1, KRT19, LAG3, LAMP3, LIF, LIFR, LILRB4, LY75, MASP1, MGMT, MILR1, MMP1, MMP10, NCR1, NF2, NFATC3, NRTN, NTF4, OSM, PADI2, PIK3AP1, PLXNA4, PPP1R9B, PRDX1, PRDX3, PRDX5, PRKCQ, PSIP1, TNFRSF11B

Column: jci-133-168950-s085.pdf-12-Assay_3
Caption: Supplemental data
Genes (28): KITLG, LTA, PTH1R, SH2B3, SH2D1A, SIRT2, SIT1, SLAMF1, SPRY2, SRPK2, STAMBP, STC1, SULT1A1, TANK, TNF, TNFRSF9, TNFSF10, TNFSF11, TNFSF12, TNFSF14, TPSAB1, TRAF2, TREM1, TRIM21, TRIM5, TSLP, VEGFA, ZBTB16
